Source: Rummagene, which extracts columns of genes from supplementary tables. Genes are given as human symbols even where the study used another organism, and not in the table's order.

Genes (1910): AARD, ABCA8, ABCC5, ABCC8, ABHD6, ABITRAM, ABL2, ABLIM3, ABO, ACADS, ACAP2, ACCS, ACE, ACOT1, ACOT2, ACOT4, ACOT6, ACP3, ACP6, ACSF3, ACTR10, ACTR3C, ACTR8, ADA2, ADAM15, ADAMTS13, ADAMTS14, ADAMTS18, ADAMTS3, ADAT1, ADCK1, ADCK2, ADCY10, ADHFE1, ADI1, ADORA2B, ADPRH, ADPRM, AEBP1, AEN, AFF3, AFG2B, AGA, AGAP4, AGAP6, AGAP9, AGMAT, AGT, AHI1, AHRR, AHSA1, AIFM2, AK5, AK8, AK9, AKAP11, AKAP13, AKAP3, AKAP8, AKIP1, AKR1C1, AKR1C2, AKTIP, ALDH16A1, ALDH8A1, ALG12, ALG6, ALG8, ALKBH3, ALKBH5, ALLC, ALOX5, ALS2CL, AMACR, AMH, AMPD3, AMT, AMY2B, AMZ1, ANAPC13, ANAPC4, ANKK1, ANKMY1, ANKRD27, ANKRD30B, ANKRD30BL, ANKRD36B, ANKRD65, ANKRD9, ANKS1A, ANO7, ANXA11, ANXA5, ANXA9, AP1M2, AP3D1, AP3S2, APC2, APCDD1, APIP, APOBEC3G, APOL2, AQP5, AQP7, AREL1, ARF4, ARHGAP25, ARHGAP28, ARHGAP45, ARHGEF19, ARHGEF39, ARID3C, ARL14EP, ARL16, ARL17A, ARL17B, ARL9, ARMC1, ARMC10, ARMC2, ARMH1, ARSA, ARSB, ARV1, AS3MT, ASAH2, ASAH2B, ASAP3, ASB5, ASB8, ASCC3, ASNSD1, ASPDH, ASRGL1, ASTN1, ATAD3B, ATAD3C, ATG10, ATG14, ATIC, ATOSA, ATP10B, ATP1B1, ATP23, ATP5IF1, ATP5MC1, ATP5MC2, ATP5PO, ATP6V0E2, ATP6V1C2, ATP6V1E2, ATP9B, ATRN, AVPI1, B3GALT6, BAALC, BAAT, BAG6, BAIAP3, BAK1, BARD1, BATF3, BBS10, BBS7, BBS9, BCAS4, BCO2, BCR, BEND6, BHLHA15, BHMT, BICDL2, BID, BIN3, BIRC7, BIVM, BKGD, BLOC1S1, BLOC1S2, BLTP3A, BMPER, BMS1, BNIP1, BOLA2, BOLA3, BORCS7, BORCS8, BPHL, BRD2, BSPRY, BTBD1, BTN2A1, BTN3A2, BTNL3, C12orf60, C15orf40, C17orf100, C17orf107, C17orf114, C17orf67, C19orf44, C19orf53, C1GALT1, C1QTNF3, C1QTNF6, C1QTNF9, C1QTNF9B, C1orf159, C1orf50, C20orf203, C2orf80, C3orf70, C4A, C4orf33, C5orf34, C5orf63, C7orf25, C9orf72, CA12, CA5A, CAB39L, CABCOCO1, CACNA1B, CACNG6, CALHM6, CALR, CAMK2B, CAMLG, CANX, CAPG, CAPN11, CAPN2, CAPN8, CAPN9, CAPRIN2, CARD19, CARD8, CARS2, CASD1, CASP7, CASP8, CASQ1, CAST, CAT, CATSPERZ, CBLN3, CBR1, CBR3, CBS, CCDC110, CCDC127, CCDC137, CCDC154, CCDC157, CCDC158, CCDC167, CCDC169, CCDC171, CCDC174, CCDC181, CCDC190, CCDC25, CCDC32, CCDC40, CCDC57, CCDC66, CCDC71, CCDC74A, CCDC77, CCDC78, CCDC8, CCDC82, CCDC88B, CCNB1IP1, CCNO, CCR6, CCT6B, CCZ1, CCZ1B, CD274, CD4, CD46, CD53, CD59, CD6, CD82, CDA, CDC26, CDC7, CDCA3, CDHR1, CDHR3, CDK11A, CDK3, CDKL2, CDON, CDRT4, CDS2, CEACAM19, CENPK, CENPM, CENPP, CENPQ, CENPV, CENPX, CEP192, CEP89, CERS5, CES1, CFAP119, CFAP206, CFAP263, CFAP410, CFAP43, CFAP61, CFAP74, CFAP97, CGGBP1, CHAD, CHAF1A, CHCHD2, CHCHD5, CHCHD6, CHFR, CHIT1, CHKB, CHLSN, CHMP3, CHPT1, CHRM5, CHRNA4, CHRNA5, CHRNB1, CHRNE, CHST1, CHURC1, CIAO3, CIB1, CIB2, CKAP2, CKS2, CLBA1, CLCNKA, CLDN15, CLDN9, CLEC18A, CLEC1A, CLEC4M, CLIC6, CLPP, CLPSL2, CLTCL1, CLUL1, CLXN, CLYBL, CMC1, CNDP2, CNGA1, CNGA4, CNKSR1, CNOT6L, CNOT7, CNTLN, CNTNAP3B, COA1, COA5, COA6, COA7, COA8, COL11A2, COL16A1, COL28A1, COL6A1, COLEC11, COMMD2, COPA, COQ5, COQ9, CORO7, COX11, COX16, COX7A1, COX7A2L, CPAP, CPNE1, CPSF1, CPSF2, CPSF4, CPSF7, CPT1B, CPT1C, CPVL, CRABP1, CRAT, CRIPT, CRIPTO, CRLF3, CROCC, CRYGA, CRYZ, CSDC2, CSGALNACT1, CSGALNACT2, CSRP2, CTNS, CTSC, CTSH, CTU2, CUL9, CWF19L1, CYB561, CYB5R3, CYBC1, CYBRD1, CYP24A1, CYP26C1, CYP2D6, CYP2J2, CYP4A11, CYP4F3, CYP4V2, CZIB, D2HGDH, DAP, DAPK2, DBF4B, DBH, DCAKD, DCHS1, DCST2, DCT, DCTD, DCXR, DDT, DDX11, DDX31, DDX42, DDX55, DDX59, DECR2, DEMA1, DENND1C, DENND6B, DESI1, DFFB, DGCR2, DGKE, DGKQ, DHFR, DHODH, DHRS1, DHRS4, DHRS4L2, DHRS7, DHX34, DIAPH3, DIDO1, DIS3L, DISP2, DLD, DMAC2, DMTN, DNA2, DNAAF10, DNAH1, DNAJC15, DNAJC21, DNAJC30, DNAL1, DNALI1, DNLZ, DNMBP, DNPH1, DPH1, DPM2, DPP7, DPY19L1, DPYSL5, DRAM2, DRC1, DRC2, DRC4, DRC8, DRC9, DRICH1, DSC1, DSCC1, DSN1, DTYMK, DUS2, DUS3L, DUSP8, DYNLT5, DZANK1, EARS2, EBPL, ECE2, ECI2, ECRG4, EEF1AKMT2, EEF1AKMT3, EEFSEC, EFCAB13, EFEMP1, EFHB, EFR3A, EIF2A, EIF2B2, EIF5A, ELAC2, ELP3, EMC1, EME1, ENDOG, ENGASE, ENPP5, ENTPD3, EOGT, EPCAM, EPG5, EPHX2, ERAP1, ERAP2, ERCC3, ERICH1, ERMAP, ERO1B, ERV3-1, ESRP1, ESYT2, ETFDH, EXOC3, EXOC4, EXOSC6, EYA3, F11, F2RL1, F5, F7, FABP1, FADS1, FAHD1, FAIM, FAM120B, FAM149A, FAM153A, FAM163A, FAM167A, FAM180B, FAM184A, FAM193B, FAM194C, FAM20B, FAM221A, FAM227A, FAM228B, FAM3C, FAM47E, FAM86B2, FAM89A, FANK1, FARP2, FAS, FASTKD1, FASTKD4, FBF1, FBLL1, FBXO16, FBXO22, FBXO36, FBXO42, FCRLB, FDXR, FECH, FEZ2, FGFR4, FIBP, FIGNL1, FKBP11, FLACC1, FLCN, FLG, FLT3, FLVCR1, FLYWCH1, FMO2, FN3KRP, FOXD4L1, FOXN2, FOXRED1, FOXRED2, FRA10AC1, FRAT2, FREM1, FREM2, FREM3, FRMPD2, FTCD, FTCDNL1, FTO, FTSJ3, FXYD2, FZD6, GAA, GAL, GALM, GALNT3, GALNT6, GALNTL5, GANAB, GAR1, GARIN1B, GAS2L1, GASK1B, GATB, GATC, GATD3, GBA3, GBP3, GBP7, GBX2, GCDH, GCSAML, GDPD3, GDPGP1, GEMIN7, GEN1, GFM2, GFRA1, GGCT, GGCX, GGH, GLIPR1L2, GLP2R, GLT1D1, GLTP, GMPPB, GNA15, GNAZ, GNB1L, GNB3, GNG10, GNG7, GNMT, GNPDA2, GOLGA6L4, GOLGA6L9, GOLGA7, GOLGA8B, GOLGA8N, GOLGA8O, GOSR1, GP6, GPATCH4, GPC1, GPNMB, GPR108, GPR35, GPR55, GPR83, GPX1, GREB1, GRID2IP, GRK4, GRN, GRPEL2, GRWD1, GSAP, GSDMD, GSDME, GSTA1, GSTM2, GSTM3, GSTM4, GSTM5, GSTO2, GSTP1, GSTT2, GSTT2B, GSTZ1, GTF2A1L, GTF2H1, GTF2H2, GTF2H5, GTF2IRD2, GUCA1A, GUCA1B, GUF1, GXYLT2, H3-3A, HACE1, HAGH, HAPLN3, HAUS1, HAUS4, HBS1L, HDAC10, HDDC2, HDLBP, HEATR3, HELB, HEMK2, HES6, HEXB, HGFAC, HHAT, HIBCH, HIGD1A, HLA-A, HLA-B, HLA-C, HLA-DMA, HLA-DOB, HLA-DQA1, HLA-DQA2, HLA-DQB1, HLA-DQB2, HLA-DRB1, HLA-DRB5, HLTF, HMGCL, HMGCLL1, HNF4A, HNRNPA1L2, HPR, HPS4, HRAS, HRNR, HSD17B12, HSD17B13, HSD17B6, HSD17B8, HTATIP2, HTR1D, HYAL3, IBSP, ICMT, ICOSLG, IDH3B, IFI27L2, IFIT5, IFITM2, IFT122, IFT27, IFT38, IFT46, IFT52, IFT74, IFT88, IGFBP7, IGFL2, IGHMBP2, IKBIP, IL10RB, IL12RB1, IL17RA, IL17REL, IL18R1, IL32, IL33, IL33R, IL7, ILRUN, IMMT, IMPA1, INO80D, INPP1, INPP5B, INPP5E, INSL3, INTS1, INTS10, IPO8, IQCB1, IQCN, IQGAP1, IRAK1BP1, IRAK2, IRF3, ITGB3BP, ITIH4, ITPA, ITPRIPL1, IVD, JAK1, JAKMIP3, JMJD8, KAT8, KBTBD12, KCNJ14, KCNJ6, KCNN4, KCNT1, KCTD21, KDM7A, KHDC1L, KHNYN, KIAA1671, KIF12, KIF15, KIF17, KIF21B, KIF6, KLB, KLHDC4, KLHL12, KLHL24, KLHL36, KLK10, KLKB1, KLRC1, KLRC2, KLRC3, KLRC4, KLRG1, KNG1, KNOP1, KNSTRN, KPNA1, KRABD2, KRABD5, KRI1, KRR1, KRT80, KRT81, KRT83, KRTAP5-7, KRTAP5-9, KYAT3, L3HYPDH, L3MBTL2, LACC1, LACTB, LAMC2, LAMTOR3, LARS2, LAYN, LCA5L, LCN1, LCN12, LCN15, LCN8, LDAH, LDHAL6A, LDHC, LDLRAP1, LEMD2, LEPROT, LETMD1, LIAT1, LIG1, LIG3, LIMD1, LIN52, LIPT1, LMF1, LNP1, LOC124902694, LOC441239, LONP1, LPCAT2, LPIN1, LRIT2, LRMDA, LRP2BP, LRPAP1, LRPPRC, LRRC2, LRRC23, LRRC27, LRRC37A, LRRC37A2, LRRC37A3, LRRC56, LRRC61, LRRC74B, LRRCC1, LRRIQ3, LSG1, LSM10, LSM7, LSM8, LSMEM1, LTBR, LURAP1L, LXN, LY6D, LY6G5B, LY6G5C, LY6K, LY75, LYNX1, LYPD5, LYRM2, LYRM4, LYRM9, LYSMD4, MADCAM1, MADD, MAEL, MAN1B1, MAN2A2, MAN2C1, MANBAL, MAP1B, MAP1LC3A, MAP2K2, MAP3K2, MAP3K21, MAPDA, MAPK10, MAPK12, MAPK13, MAPK3, MARCHF2, MARK3, MBLAC1, MCAT, MCFD2, MCM3, MCM4, MCM8, MCOLN2, MCUR1, MDH1B, MED10, MED17, MED24, MED28, MEI1, MESD, METTL15, METTL18, METTL21C, METTL22, METTL27, METTL2B, METTL4, METTL6, MFF, MFN1, MGAM, MGMT, MGRN1, MICA, MICB, MIPEP, MIS12, MISP3, MITD1, MKRN2, MLST8, MMP24OS, MMRN1, MMUT, MORN1, MORN4, MPC2, MPI, MPP2, MPPE1, MRE11, MRI1, MRM2, MRNIP, MROH8, MRPL19, MRPL20, MRPL21, MRPL23, MRPL28, MRPL34, MRPL35, MRPL37, MRPL48, MRPS27, MRPS31, MRPS33, MRS2, MRTO4, MS4A14, MSH4, MT1E, MTAP, MTARC2, MTBP, MTCH2, MTERF4, MTG1, MTG2, MTHFS, MTLN, MTMR6, MTPAP, MTRF1L, MTRR, MTUS1, MUC20, MUC4, MUC5B, MUL1, MXD3, MXRA7, MYADML2, MYBPC2, MYH3, MYL5, MYLK4, MYOM2, MYRFL, MZT2A, NAA80, NAAA, NAGA, NAGPA, NAPG, NAPRT, NARS2, NAT10, NAXD, NAXE, NBPF1, NBPF3, NCKIPSD, NDE1, NDUFA10, NDUFA3, NDUFA6, NDUFAF1, NDUFAF4, NDUFS1, NDUFS2, NDUFS5, NELFB, NELFCD, NEMP1, NFKBIB, NFRKB, NFXL1, NHLH2, NIPSNAP1, NIT2, NKAIN1, NKAIN4, NKD2, NLRC3, NLRP2, NME1, NME2, NME5, NME6, NME9, NMRAL1, NMRK1, NMUR2, NOL10, NOL6, NOMO3, NOS1, NOTCH4, NPC1, NPHP3, NPHP4, NPIPA1, NPIPA5, NPIPB2, NPIPB7, NPIPB9, NPRL3, NPY2R, NQO2, NRG4, NSA2, NSUN2, NSUN6, NT5C3B, NTAQ1, NTN5, NTPCR, NUBP2, NUDC, NUDCD2, NUDT12, NUDT14, NUDT2, NUDT7, NUP107, NUP42, NUP50, NUP85, NUP93, NUPR2, NUSAP1, NUTM2A, NUTM2B, NUTM2D, NUTM2E, NWD1, OAF, OBP2A, OBSCN, OCEL1, ODAD1, ODAPH, ODF1, ODF2L, OGFOD3, OMA1, OPN4, OR2L13, OR2W3, OR51E2, OR7D2, ORMDL1, OSBPL11, OSGEP, OTUD3, OVGP1, OXGR1, OXTR, P2RX2, P2RX4, P2RX6, P2RX7, P4HTM, PAAF1, PABPC1L, PACRG, PACRGL, PACSIN2, PADI4, PAH, PAQR3, PARVA, PASK, PAX8, PAXX, PBLD, PCBP3, PCCB, PCDHA10, PCDHA13, PCDHA9, PCDHB8, PCGF3, PCK2, PCM1, PCMTD2, PCNT, PCNX4, PCYT1A, PDCD5, PDHB, PDIA4, PDLIM2, PDLIM4, PDZRN4, PEAK1, PEBP1, PEBP4, PEPD, PERP, PEX11G, PEX5, PEX6, PEX7, PFKL, PGAM1, PGBD4, PGGHG, PGM2, PHACTR4, PHLDA3, PHLDB3, PHOSPHO2, PHYHD1, PI16, PIAS2, PIBF1, PIDD1, PIGB, PIGH, PIGN, PIGP, PIGQ, PIGX, PIGZ, PIK3CD, PILRA, PILRB, PISD, PITPNM3, PITRM1, PKD1L1, PKD2, PKD2L1, PKMYT1, PLA2G4B, PLA2G5, PLAC9, PLB1, PLCD4, PLEKHD1, PLEKHH2, PLEKHM1, PLGLB1, PM20D1, PNKP, PNMA8B, PNPLA2, PNPLA5, PNPLA7, POGLUT1, POLA2, POLD2, POLDIP2, POLE, POLI, POLM, POLR1A, POLR1B, POLR1G, POLR2D, POLR2E, POLR2I, POLR2J2, POLR3H, POM121, POMGNT2, POMT1, POMT2, POMZP3, POP5, POU5F1, PPA1, PPA2, PPFIA1, PPIE, PPIL3, PPM1M, PPOX, PPP1CB, PPP2R1B, PPP2R3C, PPP3CC, PPP4R4, PPWD1, PRB2, PRDM15, PRDX1, PRH1, PRIMPOL, PRKCA, PRKCD, PRKD2, PRKG1, PRMT6, PRMT7, PROB1, PROM2, PRPH2, PRPSAP1, PRPSAP2, PRR12, PRR4, PRRX1, PRSS3, PRSS36, PRSS37, PRSS54, PRSS55, PRSS56, PRXL2B, PSCA, PSEN2, PSMB1, PSMC5, PSMD13, PSMD2, PSMF1, PSMG4, PSPH, PSTPIP1, PTGER3, PTGR1, PTGR2, PTH1R, PTPN12, PTPRN2, PVR, PVRIG, PWP2, PWWP3A, PXMP2, PYCR3, PYROXD1, PYROXD2, QPRT, QRSL1, QSER1, QTGAL, RAB17, RAB27A, RAB37, RAB43, RAB6C, RAB6D, RABGAP1, RAC3, RAD51C, RAD52, RAD9A, RADIL, RAET1G, RANBP10, RAPGEFL1, RARRES1, RBAK, RBBP8NL, RBIS, RBL2, RBM19, RBM23, RBM6, RBPMS2, RCCD1, RCVRN, REEP6, REPS1, RESP18, RETSAT, RFLNB, RFT1, RFWD3, RGPD8, RGR, RGS14, RHCE, RHD, RHEBL1, RHOD, RHOV, RHPN2, RIBC2, RIC8A, RIF1, RINL, RIPK1, RIPK3, RITA1, RMC1, RMDN1, RMI2, RNASEH2B, RNASEH2C, RNASEL, RNF149, RNF212, RNF213, RNF39, RNF5, RNF7, RNPS1, ROPN1B, RP9, RPA2, RPA3, RPAP1, RPGRIP1L, RPL12, RPL28, RPL36AL, RPL7L1, RPL9, RPP25L, RPS14, RPS17, RPS18, RPS20, RPS23, RPS24, RPS25, RPS26, RPS27L, RPS28, RPS3, RPS9, RPUSD3, RRH, RRM1, RRP12, RRP15, RRP7A, RSAD1, RSPH1, RSRC1, RSU1, RTL10, RUVBL2, RWDD2B, RWDD3, S100A13, SAAL1, SACK1H, SAMD9L, SAP25, SAR1A, SARDH, SAT2, SAXO2, SCAP, SCART1, SCCPDH, SCFD1, SCGB3A1, SCIMP, SCIN, SCLY, SCN4B, SCN9A, SCO1, SCRG1, SCRN2, SCUBE1, SDHAF4, SDHC, SEC14L6, SEC23B, SEC31B, SEC61G, SELENOF, SEMA4D, SEMA5B, SEPHS1, SEPTIN1, SEPTIN12, SEPTIN2, SERF1A, SERF1B, SERPINF2, SETD4, SETD9, SF3B2, SFTPA2, SFTPD, SFXN3, SFXN4, SGCA, SH2B2, SH3BGRL2, SH3GL2, SHCBP1, SHF, SHISA4, SHLD2, SHPK, SIDT1, SIGIRR, SIGLEC14, SIL1, SIRAL2, SIRPB1, SIRT3, SIRT5, SIRT6, SIVA1, SKIC2, SLAMF8, SLC12A8, SLC13A3, SLC1A6, SLC1A7, SLC22A3, SLC25A16, SLC25A24, SLC25A26, SLC25A27, SLC25A34, SLC25A39, SLC25A41, SLC25A51, SLC26A1, SLC26A8, SLC27A6, SLC2A14, SLC2A8, SLC35E2B, SLC38A8, SLC38A9, SLC39A10, SLC39A2, SLC40A1, SLC43A1, SLC44A3, SLC46A2, SLC49A3, SLC4A11, SLC5A4, SLC67A1, SLC68A1, SLC7A9, SLC9A3, SLC9C2, SLC9D1, SLCO4C1, SLFN5, SLN, SMC2, SMIM19, SMIM22, SMIM26, SMIM35, SMIM45, SMIM8, SMN2, SMPD2, SMTNL1, SNAP29, SNAP47, SNF8, SNORC, SNRNP25, SNRNP27, SNRPC, SNRPE, SNX15, SNX16, SNX19, SNX27, SNX31, SNX32, SOHLH2, SORD, SOST, SPAG7, SPARCL1, SPATA20, SPATA3, SPATA33, SPATA7, SPATC1L, SPDYE12, SPEF2, SPG21, SPIDR, SPINK9, SPIRE2, SPMIP1, SPON2, SPSB2, SPTLC1, SRA1, SRP19, SRPK1, SRR, SSH3, ST7L, STAG3, STAP2, STARD10, STARD3NL, STEAP2, STK33, STMN4, STMP1, STOML1, STON1, STPG1, STRA6, STRC, STX4, STYXL1, SULT1A2, SULT1C2, SULT2B1, SULT4A1, SUMF1, SUMF2, SUPT3H, SURF1, SUSD1, SUSD4, SUSD5, SV2C, SVBP, SYCE1L, SYCE3, TACC3, TAF1C, TAMM41, TAP2, TAPBPL, TARS2, TAS2R4, TBC1D2, TBC1D26, TBC1D31, TBC1D9B, TBL2, TBX6, TC2N, TCEA3, TCF19, TCFL5, TCTN2, TDO2, TDRD5, TDRD6, TDRD9, TEAD2, TEKTIP1, TELO2, TEN1, TESC, TESMIN, TEX29, TFAM, TFB1M, TGM1, THAP5, THBS3, THEM6, THG1L, THNSL2, THOC3, THOC7, THUMPD1, THUMPD3, TIGD6, TIMM10, TIMM13, TIMM22, TIMM23B, TIPIN, TIRAP, TLCD3A, TM7SF3, TMA7, TMBIM4, TMC4, TMED5, TMEM132E, TMEM14A, TMEM163, TMEM167A, TMEM215, TMEM220, TMEM230, TMEM242, TMEM245, TMEM255B, TMEM259, TMEM50A, TMEM80, TMEM86B, TMEM8B, TMPRSS5, TMX4, TNFRSF10C, TNFRSF18, TNK1, TNN, TNNI3K, TNS2, TOGARAM2, TOMM7, TOP6BL, TOR1B, TOX4, TPGS2, TPM2, TPMT, TPSB2, TPSD1, TRAF1, TRAP1, TRAPPC12, TRAPPC4, TREX1, TRIB3, TRIM29, TRIM35, TRIM4, TRIM47, TRIM65, TRIM68, TRIM69, TRIM72, TRIP4, TRIT1, TRMO, TRMT44, TRMT61A, TRMT61B, TRPM1, TRPM2, TRPM3, TRPT1, TRPV2, TRPV6, TSFM, TSGA10, TSLP, TSNAXIP1, TSPAN11, TSPAN15, TSPAN18, TST, TSTD1, TTC12, TTC23, TTC3, TTC32, TTC38, TTF2, TTLL1, TTLL3, TTLL5, TTLL6, TUBA1C, TUBA3D, TUBG2, TUBGCP6, TUFM, TULP3, TUNAR, TUT4, TVP23B, TWSG1, TXN2, TXNRD2, TYW1, TYW3, TYW5, UBAC1, UBE2G2, UBE2T, UBE2U, UBXN6, UCHL3, UCP2, UFSP2, ULK4, UPK1A, UPK3B, UPK3BL1, UQCC6, URB1, UROS, USP36, UST, UTP15, UTP18, UTP25, UTP4, UVSSA, VAPB, VARS2, VCPKMT, VILL, VIPR2, VIT, VN1R1, VPREB3, VPS11, VPS28, VPS35L, VPS4A, VPS53, VPS8, VPS9D1, VRK1, VSIG2, VSIG8, VTA1, VWA5B2, VWDE, WARS2, WASHC1, WASHC2C, WBP2, WBP2NL, WDR11, WDR18, WDR27, WDR41, WDR6, WDR64, WDR88, WDR97, WDSUB1, WFDC3, WFIKKN1, WIPF1, WNT10B, WNT2B, WNT3, XKR9, XRCC1, XRCC2, XRCC5, XRRA1, XTBD1, YBEY, YEATS4, YIPF7, YJU2, YWHAZ, ZBED11, ZBTB46, ZCWPW1, ZDHHC24, ZDHHC6, ZFP1, ZFP69, ZFP90, ZGRF1, ZKSCAN8, ZMIZ2, ZNF101, ZNF107, ZNF124, ZNF138, ZNF17, ZNF175, ZNF180, ZNF181, ZNF195, ZNF200, ZNF208, ZNF257, ZNF266, ZNF268, ZNF286A, ZNF302, ZNF304, ZNF317, ZNF320, ZNF322, ZNF33B, ZNF385C, ZNF391, ZNF404, ZNF417, ZNF418, ZNF419, ZNF425, ZNF462, ZNF467, ZNF468, ZNF470, ZNF493, ZNF496, ZNF500, ZNF501, ZNF502, ZNF506, ZNF514, ZNF517, ZNF519, ZNF528, ZNF534, ZNF549, ZNF554, ZNF559, ZNF568, ZNF577, ZNF584, ZNF586, ZNF589, ZNF605, ZNF607, ZNF611, ZNF626, ZNF649, ZNF660, ZNF667, ZNF669, ZNF680, ZNF681, ZNF682, ZNF697, ZNF709, ZNF717, ZNF718, ZNF721, ZNF738, ZNF749, ZNF77, ZNF778, ZNF786, ZNF787, ZNF814, ZNF83, ZNF880, ZNF98, ZNG1A, ZNG1B, ZNHIT6, ZP3, ZSCAN18, ZSCAN21, ZSCAN23, ZSCAN26, ZSCAN29, ZSCAN31, ZSWIM7, ZWILCH, ZWINT, ZXDC
Column: 12967_2025_6284_MOESM2_ESM.xlsx-Supplementary_Table_7-Supplementary_Table_7_SMR_results_between_frontal_cortex_eQTLs_and_fatigue_GWAS

Genes (1901): AARD, ABCA8, ABCC5, ABCC8, ABHD6, ABITRAM, ABL2, ABLIM3, ABO, ACADS, ACAP2, ACCS, ACE, ACOT1, ACOT2, ACOT4, ACOT6, ACP3, ACP6, ACSF3, ACTR10, ACTR3C, ACTR8, ADA2, ADAM15, ADAMTS13, ADAMTS14, ADAMTS18, ADAMTS3, ADAT1, ADCK1, ADCK2, ADCY10, ADHFE1, ADI1, ADORA2B, ADPRH, ADPRM, AEBP1, AEN, AFF3, AFG2B, AGA, AGAP4, AGAP6, AGMAT, AGT, AHI1, AHRR, AHSA1, AIFM2, AK5, AK8, AK9, AKAP11, AKAP13, AKAP3, AKAP8, AKIP1, AKR1C1, AKR1C2, AKTIP, ALDH16A1, ALDH8A1, ALG12, ALG6, ALG8, ALKBH3, ALKBH5, ALLC, ALOX5, ALS2CL, AMACR, AMH, AMPD3, AMT, AMY2B, AMZ1, ANAPC13, ANAPC4, ANKK1, ANKMY1, ANKRD27, ANKRD30B, ANKRD30BL, ANKRD36B, ANKRD65, ANKRD9, ANKS1A, ANO7, ANXA11, ANXA5, ANXA9, AP1M2, AP3D1, AP3S2, APC2, APCDD1, APIP, APOBEC3G, APOL2, AQP5, AQP7, AREL1, ARF4, ARHGAP25, ARHGAP28, ARHGAP45, ARHGEF19, ARHGEF39, ARID3C, ARL14EP, ARL16, ARL17A, ARL17B, ARL9, ARMC1, ARMC10, ARMC2, ARMH1, ARSA, ARSB, ARV1, AS3MT, ASAH2, ASAH2B, ASAP3, ASB5, ASB8, ASCC3, ASNSD1, ASPDH, ASRGL1, ASTN1, ATAD3B, ATAD3C, ATG10, ATG14, ATIC, ATOSA, ATP10B, ATP1B1, ATP23, ATP5IF1, ATP5MC1, ATP5MC2, ATP5PO, ATP6V0E2, ATP6V1C2, ATP6V1E2, ATP9B, ATRN, AVPI1, B3GALT6, BAALC, BAAT, BAG6, BAIAP3, BAK1, BARD1, BATF3, BBS10, BBS7, BBS9, BCAS4, BCO2, BCR, BEND6, BHLHA15, BHMT, BICDL2, BID, BIN3, BIRC7, BIVM, BKGD, BLOC1S1, BLOC1S2, BLTP3A, BMPER, BMS1, BNIP1, BOLA2, BOLA3, BORCS7, BORCS8, BPHL, BRD2, BSPRY, BTBD1, BTN2A1, BTN3A2, BTNL3, C12orf60, C15orf40, C17orf107, C17orf67, C19orf44, C19orf53, C1GALT1, C1QTNF3, C1QTNF6, C1QTNF9, C1QTNF9B, C1orf159, C1orf50, C20orf203, C2orf80, C3orf70, C4A, C4orf33, C5orf34, C5orf63, C7orf25, C9orf72, CA12, CA5A, CAB39L, CABCOCO1, CACNA1B, CACNG6, CALHM6, CALR, CAMK2B, CAMLG, CANX, CAPG, CAPN11, CAPN2, CAPN8, CAPN9, CAPRIN2, CARD19, CARD8, CARS2, CASD1, CASP7, CASP8, CASQ1, CAST, CAT, CATSPERZ, CBLN3, CBR1, CBR3, CBS, CCDC110, CCDC127, CCDC137, CCDC154, CCDC157, CCDC158, CCDC167, CCDC169, CCDC171, CCDC174, CCDC181, CCDC190, CCDC25, CCDC32, CCDC40, CCDC57, CCDC66, CCDC71, CCDC74A, CCDC77, CCDC78, CCDC8, CCDC82, CCDC88B, CCNB1IP1, CCNO, CCR6, CCT6B, CCZ1, CCZ1B, CD274, CD4, CD46, CD53, CD59, CD6, CD82, CDA, CDC26, CDC7, CDCA3, CDHR1, CDHR3, CDK11A, CDK3, CDKL2, CDON, CDRT4, CDS2, CEACAM19, CENPK, CENPM, CENPP, CENPQ, CENPV, CEP192, CEP89, CERS5, CES1, CFAP119, CFAP263, CFAP410, CFAP43, CFAP61, CFAP74, CFAP97, CGGBP1, CHAD, CHAF1A, CHCHD2, CHCHD5, CHCHD6, CHFR, CHIT1, CHKB, CHLSN, CHMP3, CHPT1, CHRM5, CHRNA4, CHRNA5, CHRNB1, CHRNE, CHST1, CHURC1, CIAO3, CIB1, CIB2, CKAP2, CKS2, CLBA1, CLCNKA, CLDN15, CLDN9, CLEC18A, CLEC1A, CLEC4M, CLIC6, CLPP, CLPSL2, CLTCL1, CLUL1, CLXN, CLYBL, CMC1, CNDP2, CNGA1, CNGA4, CNKSR1, CNOT6L, CNOT7, CNTLN, CNTNAP3B, COA1, COA5, COA6, COA7, COA8, COL11A2, COL16A1, COL28A1, COL6A1, COLEC11, COMMD2, COPA, COQ5, COQ9, CORO7, COX11, COX16, COX7A1, COX7A2L, CPAP, CPNE1, CPSF1, CPSF2, CPSF4, CPSF7, CPT1B, CPT1C, CPVL, CRABP1, CRAT, CRIPT, CRIPTO, CRLF3, CROCC, CRYGA, CRYZ, CSDC2, CSGALNACT1, CSGALNACT2, CSRP2, CTNS, CTSC, CTSH, CTU2, CUL9, CWF19L1, CYB561, CYB5R3, CYBC1, CYBRD1, CYP24A1, CYP26C1, CYP2D6, CYP2D7, CYP2J2, CYP4A11, CYP4F3, CYP4V2, CZIB, D2HGDH, DAP, DAPK2, DBF4B, DBH, DCAKD, DCHS1, DCST2, DCT, DCTD, DCXR, DDT, DDX11, DDX31, DDX42, DDX55, DDX59, DECR2, DEMA1, DENND1C, DENND6B, DESI1, DFFB, DGCR2, DGKE, DGKQ, DHFR, DHODH, DHRS1, DHRS4, DHRS4L2, DHRS7, DHX34, DIAPH3, DIDO1, DIS3L, DISP2, DLD, DMAC2, DMTN, DNA2, DNAAF10, DNAH1, DNAJC15, DNAJC21, DNAJC30, DNAL1, DNALI1, DNLZ, DNMBP, DNPH1, DPH1, DPM2, DPP7, DPY19L1, DPYSL5, DRAM2, DRC1, DRC2, DRC4, DRC8, DRC9, DRICH1, DSC1, DSCC1, DSN1, DTYMK, DUS2, DUS3L, DUSP8, DYNLT5, DZANK1, EARS2, EBPL, ECE2, ECI2, ECRG4, EEF1AKMT2, EEF1AKMT3, EEFSEC, EFCAB13, EFEMP1, EFHB, EFR3A, EIF2A, EIF2B2, EIF5A, ELAC2, ELP3, EMC1, EME1, ENDOG, ENGASE, ENPP5, ENTPD3, EOGT, EPCAM, EPG5, EPHX2, ERAP1, ERAP2, ERCC3, ERICH1, ERMAP, ERO1B, ERV3-1, ESRP1, ESYT2, ETFDH, EXOC3, EXOC4, EXOSC6, EYA3, F11, F2RL1, F5, F7, FABP1, FADS1, FAHD1, FAIM, FAM120B, FAM149A, FAM153A, FAM163A, FAM167A, FAM180B, FAM184A, FAM193B, FAM194C, FAM20B, FAM221A, FAM227A, FAM228B, FAM3C, FAM47E, FAM86B2, FAM89A, FANK1, FARP2, FAS, FASTKD1, FASTKD4, FBF1, FBLL1, FBXO16, FBXO22, FBXO36, FBXO42, FCRLB, FDXR, FECH, FEZ2, FGFR4, FIBP, FIGNL1, FKBP11, FLACC1, FLCN, FLG, FLT3, FLVCR1, FLYWCH1, FMO2, FN3KRP, FOXD4L1, FOXN2, FOXRED1, FOXRED2, FRA10AC1, FRAT2, FREM1, FREM2, FREM3, FRMPD2, FTCD, FTCDNL1, FTO, FTSJ3, FXYD2, FZD6, GAA, GAL, GALM, GALNT3, GALNT6, GALNTL5, GANAB, GAR1, GARIN1B, GAS2L1, GASK1B, GATB, GATC, GATD3, GBA3, GBP3, GBP7, GBX2, GCDH, GCSAML, GDPD3, GDPGP1, GEMIN7, GEN1, GFM2, GFRA1, GGCT, GGCX, GGH, GLIPR1L2, GLP2R, GLT1D1, GLTP, GMPPB, GNA15, GNAZ, GNB1L, GNB3, GNG10, GNG7, GNMT, GNPDA2, GOLGA6L4, GOLGA6L9, GOLGA7, GOLGA8B, GOLGA8N, GOLGA8O, GOSR1, GP6, GPATCH4, GPC1, GPNMB, GPR108, GPR35, GPR55, GPR83, GPX1, GREB1, GRID2IP, GRK4, GRN, GRPEL2, GRWD1, GSAP, GSDMD, GSDME, GSTA1, GSTM2, GSTM3, GSTM4, GSTM5, GSTO2, GSTP1, GSTT2, GSTT2B, GSTZ1, GTF2A1L, GTF2H1, GTF2H2, GTF2H5, GTF2IRD2, GUCA1A, GUCA1B, GUF1, GXYLT2, H3-3A, HACE1, HAGH, HAPLN3, HAUS1, HAUS4, HBS1L, HDAC10, HDDC2, HDLBP, HEATR3, HELB, HEMK2, HES6, HEXB, HFE, HGFAC, HHAT, HIBCH, HIGD1A, HLA-A, HLA-B, HLA-C, HLA-DMA, HLA-DOB, HLA-DQA1, HLA-DQA2, HLA-DQB1, HLA-DQB2, HLA-DRB1, HLA-DRB5, HLTF, HMGCL, HMGCLL1, HNF4A, HNRNPA1L2, HPR, HPS4, HRAS, HRNR, HSD17B12, HSD17B13, HSD17B6, HSD17B8, HTATIP2, HTR1D, HYAL3, IBSP, ICMT, ICOSLG, IDH3B, IFI27L2, IFIT5, IFITM2, IFT122, IFT27, IFT38, IFT46, IFT52, IFT74, IFT88, IGFBP7, IGFL2, IGHMBP2, IKBIP, IL10RB, IL12RB1, IL17RA, IL17REL, IL18R1, IL32, IL33, IL33R, IL7, ILRUN, IMMT, IMPA1, INO80D, INPP1, INPP5B, INPP5E, INSL3, INTS1, INTS10, IPO8, IQCB1, IQCN, IQGAP1, IRAK1BP1, IRAK2, IRF3, ITGB3BP, ITIH4, ITPA, ITPRIPL1, IVD, JAK1, JAKMIP3, JMJD8, KAT8, KBTBD12, KCNJ14, KCNJ6, KCNN4, KCNT1, KCTD21, KDM7A, KHDC1L, KHNYN, KIAA1671, KIF12, KIF15, KIF17, KIF21B, KIF6, KLB, KLHDC4, KLHL12, KLHL24, KLHL36, KLK10, KLKB1, KLRC1, KLRC2, KLRC3, KLRC4, KLRG1, KNG1, KNOP1, KNSTRN, KPNA1, KRABD2, KRABD5, KRI1, KRR1, KRT80, KRT81, KRT83, KRTAP5-7, KRTAP5-9, KYAT3, L3HYPDH, L3MBTL2, LACC1, LACTB, LAMC2, LAMTOR3, LARS2, LAYN, LCA5L, LCN1, LCN12, LCN15, LCN8, LDAH, LDHAL6A, LDHC, LDLRAP1, LEMD2, LEPROT, LETMD1, LIAT1, LIG1, LIG3, LIMD1, LIN52, LIPT1, LMF1, LNP1, LOC107984876, LONP1, LPCAT2, LPIN1, LRIT2, LRMDA, LRP2BP, LRPAP1, LRPPRC, LRRC2, LRRC23, LRRC27, LRRC37A, LRRC37A2, LRRC37A3, LRRC56, LRRC61, LRRCC1, LRRIQ3, LSG1, LSM10, LSM7, LSMEM1, LTBR, LURAP1L, LXN, LY6D, LY6G5B, LY6G5C, LY6K, LY75, LYNX1, LYPD5, LYRM2, LYRM4, LYRM9, LYSMD4, MADCAM1, MADD, MAEL, MAN1B1, MAN2A2, MAN2C1, MANBAL, MAP1B, MAP1LC3A, MAP2K2, MAP3K2, MAP3K21, MAPDA, MAPK10, MAPK12, MAPK13, MAPK3, MARK3, MBLAC1, MCAT, MCFD2, MCM3, MCM4, MCM8, MCOLN2, MCUR1, MDH1B, MED10, MED17, MED24, MED28, MEI1, MESD, METTL15, METTL18, METTL21C, METTL22, METTL27, METTL2B, METTL4, METTL6, MFF, MFN1, MGAM, MGMT, MGRN1, MICA, MICB, MIPEP, MIS12, MITD1, MKRN2, MLST8, MMP23B, MMP24OS, MMRN1, MMUT, MORN1, MORN4, MPC2, MPI, MPP2, MPPE1, MRE11, MRI1, MRM2, MRNIP, MROH8, MRPL19, MRPL20, MRPL21, MRPL23, MRPL28, MRPL34, MRPL35, MRPL37, MRPL48, MRPS27, MRPS31, MRPS33, MRS2, MRTO4, MS4A14, MSH4, MT1E, MTAP, MTARC2, MTBP, MTCH2, MTERF4, MTG1, MTG2, MTHFS, MTLN, MTMR6, MTPAP, MTRF1L, MTRR, MTUS1, MUC20, MUC4, MUC5B, MUL1, MXD3, MXRA7, MYADML2, MYBPC2, MYH3, MYL5, MYLK4, MYO18A, MYOM2, MYRFL, MZT2A, NAA38, NAAA, NAGA, NAGPA, NAPG, NAPRT, NARS2, NAT10, NAXD, NAXE, NBL1, NBPF1, NBPF3, NCKIPSD, NDE1, NDUFA10, NDUFA3, NDUFA6, NDUFAF1, NDUFAF4, NDUFS1, NDUFS2, NDUFS5, NELFB, NELFCD, NEMP1, NFKBIB, NFRKB, NFXL1, NHLH2, NIPSNAP1, NIT2, NKAIN1, NKAIN4, NKD2, NLRC3, NLRP2, NME1, NME1-NME2, NME5, NME6, NME9, NMRAL1, NMRK1, NMUR2, NOL10, NOL6, NOMO3, NOS1, NOTCH4, NPC1, NPEPL1, NPHP3, NPHP4, NPIPA1, NPIPA5, NPIPB7, NPIPB9, NPRL3, NPY2R, NQO2, NRG4, NSA2, NSUN2, NSUN6, NT5C3B, NTAQ1, NTN5, NTPCR, NUBP2, NUDC, NUDCD2, NUDT12, NUDT14, NUDT2, NUDT7, NUP107, NUP42, NUP50, NUP85, NUP93, NUPR2, NUSAP1, NUTM2A, NUTM2B, NUTM2D, NUTM2E, NWD1, OAF, OBP2A, OBSCN, OCEL1, ODAD1, ODAPH, ODF1, ODF2L, OGFOD3, OMA1, OPN4, OR2L13, OR2W3, OR51E2, OR7D2, ORMDL1, OSBPL11, OSGEP, OTUD3, OVGP1, OXGR1, OXTR, P2RX2, P2RX4, P2RX6, P2RX7, P4HTM, PAAF1, PABPC1L, PACRG, PACRGL, PACSIN2, PADI4, PAH, PAQR3, PARVA, PASK, PAX8, PAXX, PBLD, PCBP3, PCCB, PCDHA10, PCDHA13, PCDHA9, PCDHB8, PCGF3, PCK2, PCM1, PCMTD2, PCNT, PCNX4, PCYT1A, PDCD5, PDHB, PDIA4, PDLIM2, PDLIM4, PDPK1, PDZRN4, PEAK1, PEBP1, PEBP4, PEPD, PERP, PEX11G, PEX5, PEX6, PEX7, PFKL, PGAM1, PGBD4, PGGHG, PGM2, PHACTR4, PHLDA3, PHLDB3, PHOSPHO2, PHYHD1, PI16, PIAS2, PIBF1, PIDD1, PIGB, PIGH, PIGN, PIGP, PIGQ, PIGX, PIGZ, PIK3CD, PILRA, PILRB, PISD, PITPNM3, PITRM1, PKD1L1, PKD2, PKD2L1, PKMYT1, PLA2G4B, PLA2G5, PLAC9, PLB1, PLCD4, PLEKHD1, PLEKHH2, PLEKHM1, PLGLB1, PM20D1, PMS2, PNKP, PNMA8B, PNPLA2, PNPLA5, PNPLA7, POGLUT1, POLA2, POLD2, POLDIP2, POLE, POLI, POLM, POLR1A, POLR1B, POLR1G, POLR2D, POLR2E, POLR2I, POLR2J2, POLR3H, POM121, POMGNT2, POMT1, POMT2, POMZP3, POP5, POU5F1, PPA1, PPA2, PPFIA1, PPIE, PPIL3, PPM1M, PPOX, PPP1CB, PPP2R1B, PPP2R3C, PPP3CC, PPP4R4, PPWD1, PRB2, PRDM15, PRDX1, PRH1, PRIMPOL, PRKCA, PRKCD, PRKD2, PRKG1, PRMT6, PRMT7, PROB1, PROM2, PRPH2, PRPSAP1, PRPSAP2, PRR12, PRR4, PRRX1, PRSS3, PRSS36, PRSS37, PRSS54, PRSS55, PRSS56, PRXL2B, PSCA, PSEN2, PSMB1, PSMC5, PSMD13, PSMD2, PSMF1, PSMG4, PSPH, PSTPIP1, PTGER3, PTGR1, PTGR2, PTH1R, PTPN12, PTPRN2, PVR, PVRIG, PWP2, PXMP2, PYCR3, PYROXD1, PYROXD2, QPRT, QRSL1, QSER1, QTGAL, RAB17, RAB27A, RAB37, RAB43, RAB6C, RABGAP1, RAC3, RAD51C, RAD52, RAD9A, RADIL, RAET1G, RANBP10, RAPGEFL1, RARRES1, RBAK, RBBP8NL, RBIS, RBL2, RBM19, RBM23, RBM6, RBPMS2, RCCD1, RCVRN, REEP6, REPS1, RESP18, RETSAT, RFLNB, RFT1, RFWD3, RGPD8, RGR, RGS14, RHCE, RHD, RHEBL1, RHOD, RHOV, RHPN2, RIBC2, RIC8A, RIF1, RINL, RIPK1, RIPK3, RITA1, RMC1, RMDN1, RMI2, RNASEH2B, RNASEH2C, RNASEL, RNF149, RNF212, RNF213, RNF39, RNF5, RNF7, RNPS1, ROPN1B, RP9, RPA2, RPA3, RPAP1, RPGRIP1L, RPL12, RPL28, RPL36AL, RPL7L1, RPL9, RPP25L, RPS14, RPS17, RPS18, RPS20, RPS23, RPS24, RPS25, RPS26, RPS27L, RPS28, RPS3, RPS9, RPUSD3, RRH, RRM1, RRP12, RRP15, RRP7A, RSAD1, RSPH1, RSRC1, RSU1, RTL10, RUVBL2, RWDD2B, RWDD3, S100A13, SAAL1, SACK1H, SAMD9L, SAP25, SAR1A, SARDH, SAT2, SAXO2, SCAP, SCCPDH, SCFD1, SCGB3A1, SCIMP, SCIN, SCLY, SCN4B, SCN9A, SCO1, SCRG1, SCRN2, SCUBE1, SDHAF4, SDHC, SEC14L6, SEC23B, SEC31B, SEC61G, SEMA4D, SEMA5B, SEPHS1, SEPTIN1, SEPTIN12, SERF1A, SERF1B, SERPINF2, SETD4, SETD9, SF3B2, SFTPA2, SFTPD, SFXN3, SFXN4, SGCA, SH2B2, SH3BGRL2, SH3GL2, SHCBP1, SHF, SHISA4, SHLD2, SHPK, SIDT1, SIGIRR, SIGLEC14, SIL1, SIRAL2, SIRPB1, SIRT3, SIRT5, SIRT6, SIVA1, SKIC2, SLAMF8, SLC12A8, SLC13A3, SLC1A6, SLC1A7, SLC22A3, SLC25A16, SLC25A24, SLC25A26, SLC25A27, SLC25A34, SLC25A39, SLC25A41, SLC25A51, SLC26A1, SLC26A8, SLC27A6, SLC2A14, SLC2A8, SLC35E2B, SLC38A8, SLC38A9, SLC39A10, SLC39A2, SLC40A1, SLC43A1, SLC44A3, SLC46A2, SLC49A3, SLC4A11, SLC5A4, SLC67A1, SLC68A1, SLC7A9, SLC9A3, SLC9C2, SLC9D1, SLCO4C1, SLFN5, SLN, SMC2, SMIM19, SMIM22, SMIM26, SMIM35, SMIM45, SMIM8, SMN2, SMPD2, SMTNL1, SNAP29, SNAP47, SNF8, SNORC, SNRNP25, SNRNP27, SNRPC, SNRPE, SNX15, SNX16, SNX19, SNX27, SNX31, SNX32, SOHLH2, SORD, SOST, SPAG7, SPARCL1, SPATA20, SPATA3, SPATA33, SPATA7, SPATC1L, SPEF2, SPG21, SPIDR, SPINK9, SPIRE2, SPON2, SPSB2, SPTLC1, SRA1, SRP19, SRPK1, SRR, SSH3, ST7L, STAG3, STAP2, STARD10, STARD3NL, STEAP2, STK33, STMN4, STMP1, STOML1, STON1, STPG1, STRA6, STRC, STX4, STYXL1, SULT1A2, SULT1C2, SULT2B1, SULT4A1, SUMF1, SUMF2, SUPT3H, SURF1, SUSD1, SUSD4, SUSD5, SV2C, SVBP, SYCE1L, SYCE3, TACC3, TAF1C, TAMM41, TAP2, TAPBPL, TARS2, TAS2R14, TAS2R4, TBC1D2, TBC1D26, TBC1D31, TBC1D7, TBC1D9B, TBL2, TBX6, TC2N, TCEA3, TCF19, TCFL5, TCTN2, TDO2, TDRD5, TDRD6, TDRD9, TEAD2, TEKTIP1, TELO2, TEN1, TESC, TESMIN, TEX29, TFAM, TFB1M, TGM1, THAP5, THBS3, THEM6, THG1L, THNSL2, THOC3, THOC7, THUMPD1, THUMPD3, TIGD6, TIMM10, TIMM13, TIMM22, TIMM23B, TIPIN, TIRAP, TLCD3A, TM7SF3, TMA7, TMBIM4, TMC4, TMED5, TMEM132E, TMEM14A, TMEM163, TMEM167A, TMEM215, TMEM220, TMEM230, TMEM242, TMEM245, TMEM255B, TMEM259, TMEM50A, TMEM80, TMEM86B, TMEM8B, TMPRSS5, TMX4, TNFRSF10C, TNFRSF18, TNK1, TNN, TNNI3K, TNS2, TOGARAM2, TOMM7, TOP6BL, TOR1B, TOX4, TPGS2, TPM2, TPMT, TPSB2, TPSD1, TRAF1, TRAP1, TRAPPC12, TRAPPC4, TREX1, TRIB3, TRIM29, TRIM35, TRIM4, TRIM47, TRIM65, TRIM68, TRIM69, TRIM72, TRIP4, TRIT1, TRMO, TRMT44, TRMT61A, TRMT61B, TRPM1, TRPM2, TRPM3, TRPT1, TRPV2, TRPV6, TSFM, TSGA10, TSLP, TSNAXIP1, TSPAN11, TSPAN15, TSPAN18, TST, TSTD1, TTC12, TTC23, TTC3, TTC32, TTC38, TTF2, TTLL1, TTLL3, TTLL5, TTLL6, TUBA1C, TUBA3D, TUBG2, TUBGCP6, TUFM, TULP3, TUNAR, TUT4, TVP23B, TWSG1, TXN2, TXNRD2, TYW1, TYW3, TYW5, UBAC1, UBE2G2, UBE2T, UBE2U, UBXN6, UCHL3, UCP2, UFSP2, ULK4, UPK1A, UPK3B, UPK3BL1, UQCC6, URB1, UROS, USP36, UST, UTP15, UTP18, UTP25, UTP4, UVSSA, VAPB, VARS2, VCPKMT, VILL, VIPR2, VIT, VN1R1, VPREB3, VPS11, VPS28, VPS35L, VPS4A, VPS53, VPS8, VPS9D1, VRK1, VSIG2, VSIG8, VTA1, VWA5B2, VWDE, WARS2, WASHC2C, WBP2, WBP2NL, WDR11, WDR18, WDR27, WDR41, WDR6, WDR64, WDR88, WDR97, WDSUB1, WFDC3, WFIKKN1, WIPF1, WNT10B, WNT2B, WNT3, XKR9, XRCC1, XRCC2, XRCC5, XRRA1, XTBD1, YBEY, YEATS4, YIPF7, YJU2, YWHAZ, ZBED11, ZBTB46, ZCWPW1, ZDHHC24, ZDHHC6, ZFP1, ZFP69, ZFP90, ZGRF1, ZKSCAN8, ZMIZ2, ZNF101, ZNF107, ZNF117, ZNF124, ZNF138, ZNF17, ZNF175, ZNF180, ZNF181, ZNF195, ZNF200, ZNF208, ZNF257, ZNF266, ZNF268, ZNF286A, ZNF302, ZNF304, ZNF317, ZNF320, ZNF322, ZNF33B, ZNF385C, ZNF391, ZNF404, ZNF417, ZNF418, ZNF419, ZNF425, ZNF462, ZNF467, ZNF468, ZNF470, ZNF493, ZNF496, ZNF500, ZNF501, ZNF502, ZNF506, ZNF514, ZNF517, ZNF519, ZNF528, ZNF534, ZNF549, ZNF554, ZNF559, ZNF568, ZNF577, ZNF584, ZNF586, ZNF589, ZNF605, ZNF607, ZNF611, ZNF626, ZNF649, ZNF660, ZNF667, ZNF669, ZNF680, ZNF681, ZNF682, ZNF697, ZNF709, ZNF717, ZNF718, ZNF721, ZNF738, ZNF749, ZNF77, ZNF778, ZNF786, ZNF787, ZNF814, ZNF83, ZNF880, ZNF98, ZNG1A, ZNG1B, ZNHIT6, ZP3, ZSCAN18, ZSCAN21, ZSCAN23, ZSCAN29, ZSCAN31, ZSWIM7, ZWILCH, ZWINT, ZXDC
Column: 12967_2025_6284_MOESM2_ESM.xlsx-Supplementary_Table_7-Unnamed_2

Paper: PMC11887381
